Paper: PMC12405872
Gene lists read by software from the paper's tables and supplementary files (Rummagene). Names were converted to human gene symbols, whatever the organism studied; row order is not kept.

Column: jkaf159.nxml-Table_1-Human_ortholog
Genes (9): CCDC50, SLC22A23, TMEM237, SEMA3A, CTTN, LRRC24, ELF2, DLC1, TESK2
